Paper: PMC5940106 (part 1 of 2)
Source: Rummagene, which extracts columns of genes from supplementary tables. Genes are given as human symbols even where the study used another organism, and not in the table's order.

Column: aging-10-101413-s003.xlsx-Mammals_q_0_05-geneidnameonly
Caption: with a different number of species, assessed for significance adjusted to give a q-value (**Table S3**)
Genes (1032): CACNA1C, PRRG1, KRT26, BANP, TFPT, RNLS, H3C11, SLC25A25, POGK, COL23A1, ATP6V1G1, MMRN2, ZCCHC3, CDC20, DONSON, CLASP1, SIVA1, TRIM17, SERPINH1, WDR93, BMF, RPS13, B4GALT4, SYNPO2, CAVIN3, ACVR1, RNF133, SPACA1, COPS8, TEKT3, STRA6, RFXANK, GCLC, TEX101, ZNF260, ZBTB16, TBCK, TNFAIP2, SZRD1, RAPGEF3, PHC2, PTGS1, GNE, SNX11, SERPIND1, ORC3, LYRM2, GP1BA, ZNF843, N4BP2L2, CCDC88A, MRPS33, RAD54L2, HSDL2, CLEC4C, XXYLT1, SDC1, EDNRB, FLT1, FREY1, TRIM45, GEN1, ADGRG6, MRPS18C, C2orf80, RORA, ABR, CD82, SHF, ADORA2A, CSE1L, INTU, FBXO3, UBXN10, FABP1, UPF3A, FAM76B, ALK, CSRNP1, ZBTB17, CUL4A, SEC23A, MLH3, KIR2DL4, ABTB1, FXYD5, MMP25, MINDY1, ZDHHC7, SERPINB8, LTBR, SPATA31G1, KLRC1, SLC46A2, SERPINB9, ETV1, PRR30, M6PR, ZNF155, ZNF583, KCNE4, C3orf80, TREML1, HSD17B12, RTP3, GNAI1, UCP3, SYT8, NBPF8, CRADD, SPATA21, ATOSA, NACA, DHTKD1, PEX12, PLEC, UCHL5, GTPBP4, PYROXD2, ADH1C, PREB, TCF4, P4HA2, RPS26, AFF4, PRKAA1, CCNB1, ERCC6L2, TUBGCP5, BZW1, ZBTB26, LAPTM4A, COQ3, HOOK1, GSKIP, PUS1, CLDN15, PPP2R5A, KANK2, CUEDC1, CEP19, TRPM3, ADCY7, CD276, REV1, RBAK, P4HTM, LLPH, ZNF331, NLRP5, CHGB, BCHE, SNF8, SCIN, C1orf141, CCNL1, KDM4C, ARHGAP4, PLD1, SACK1B, RANBP6, AMOT, CENPA, TTC9C, DTNA, RPL24, DDR1, RNF185, AMBP, ELAC2, TP53I3, CPS1, SLC22A31, SPA17, SARDH, P2RY6, SHPK, BMERB1, SLC25A30, XRRA1, CREM, ZNF750, POMC, BRF1, IDH1, ATP2B3, EXOSC9, BICDL1, PHC3, GPC4, SH2D2A, ALDH1A2, TREML2, FOXC1, BTNL8, SARM1, IBTK, ERCC2, DDX5, MRPL2, TFPI, AQP3, CSGALNACT1, PEX11A, RGS2, ABCG4, CCL14, S100A12, CAMK2N2, TCF12, GLYATL2, CDHR1, PAPOLA, NMT1, ST3GAL5, CABCOCO1, RECQL5, LPAR6, DDAH2, SLC25A41, CPT1C, VPS9D1, ATP1A4, DDX60L, KIAA0040, CD274, TRIM23, FAM177A1, LAMB3, TMEM160, NLRP4, PDE8A, TNNI2, TMTC4, LBX2, BEND7, ZIC4, GJD3, RILPL2, TBX19, SLC13A2, LILRB5, ATP2A1, FAM193A, ITLN1, NUMBL, HSP90AB1, ACAD9, MIGA1, C15orf61, ZNF576, CDK18, DTX3L, H2AJ, DFFA, AP3S2, DYNLT4, MICAL2, TMEM167A, ADGRF5, CTBP2, CCL3L3, KRT37, EHD1, ZNF705A, SPART, FNDC11, RPH3AL, ELP4, RABGAP1, FAM53B, CDKN2B, PRKG2, ZNF112, SLC30A7, TAS2R4, ZSCAN10, TDRD9, PCF11, PCNX3, HAUS6, TMEM68, ASB18, MAP4, CR2, MS4A2, ACTBL2, SERGEF, ELAVL4, ANK2, TSPAN4, PCDHB8, LZTS2, KLHL28, SLC45A2, CYSRT1, DPP6, USP32, PCLAF, IGSF6, AMY2A, FBXO32, CHRDL1, AKT2, WFIKKN1, CCL1, MPND, PAN2, MRPL28, ISG20L2, ATAD3B, MZT2B, FSCN1, DNAJA3, ZNF678, G6PD, PARP15, SCN4A, KLHL27, ANPEP, GPRC5B, UBAP2, DEPDC5, FBP2, NEK4, M1AP, CDC37L1, CAMTA1, GSTM5, BTBD10, KRT19, ABLIM1, OGDH, CC2D2A, DSTN, BLTP1, CXCR6, ANAPC1, APOLD1, RAB41, DZIP3, WHRN, DDX1, BCCIP, SAA2, HDAC2, ZNF550, GLDN, RAVER2, WDR35, SAMD14, RPS12, CAMK2G, FCGR3A, WDR13, PROS1, ITPRIP, AIPL1, LGALS7, KCNJ12, CHADL, STARD6, TMCC3, LRRK1, PAGE4, VOPP1, MPP7, EPB41L1, CD302, NADK, TSSK1B, TAF6L, H4C16, GTF2A1L, KCNAB1, ONECUT2, USP8, IKBKG, ARRDC5, FANCL, WDR86, PCBP2, SNX19, NIPSNAP3B, TXNDC2, ZNF354B, ZNF766, DNAJC10, EXTL3, CAST, RPS15, CLCF1, LARGE1, GTF2H4, IPO8, MELK, LAMC3, PUS7L, METTL22, FAM151A, SHLD3, SFRP1, RAF1, BTBD8, CFC1B, TTC16, ITPA, PKLR, BBX, GREB1, MECOM, ZNF43, ASCC1, SLC39A2, CSH1, TMEM234, ZNF304, MEIS1, SYF2, GIGYF1, CACNA1F, DDB1, EFTUD2, RAD51, EXOC1, SDCBP2, PLSCR1, FETUB, PNPLA8, RPAP2, TMED4, TBC1D3F, PDLIM2, SP100, GABBR1, WNT5B, PIAS3, RSAD2, PIGL, DPP7, SULT1C4, ZNF684, FSHB, DYNC2LI1, KPNA1, TMEM129, NUSAP1, ABCF1, MYO1C, ECHDC1, TPD52, PRPF31, MCUR1, SPAG6, FXYD6, GNG13, SSPN, NAA25, SIAE, ADI1, EXPH5, TMEM202, GTF2IRD2B, RPL32, PTTG1, CELA1, CHAT, ZIC5, PRRC2C, KPRP, NFX1, NDUFA9, HNRNPU, KRTAP17-1, IRAK3, GSTM2, SLC67A1, POGLUT2, ZNF460, ALKBH6, TSLIG3B, ZPBP, AP3S1, NSFL1C, PCNX1, DLAT, BCL9, ACTRT2, DNAJA1, ST3GAL4, LETMD1, KDM2A, NBPF4, ZNF433, ARHGEF16, PRICKLE1, TMSB15A, CD80, TAS2R9, NTHL1, SYNE1, HIGD1B, RNASEH2B, NLN, MRPL9, PARP9, ZIC3, SLC47A2, CSRNP2, TXNDC11, SMIM20, NAB2, MAPK4, EPHA4, SNX10, AKT1S1, FLNC, TIAM1, P2RY11, IGFL2, ZNF696, DHFR, RNASEH1, CDC42BPB, NFS1, SPACA3, RAD17, BBS7, SNAPC2, GTF3C6, SPATA22, TNFRSF10B, GPR176, NSD2, AJUBA, ZNF638, GJA5, MPEG1, TOP1MT, CYRIB, H4C12, DENND1C, ADRA1D, SLC19A1, CNTNAP3B, EPM2A, KIF1A, EPN3, GTF2F1, PTK7, ZNF839, ALG6, MTA3, ASB17, KCTD16, F11, RTCA, YARS2, SIM1, ACAT1, SLC35G2, ALDH8A1, STAT4, PHETA1, ZEB2, ITGB7, MFN1, TUT7, RFC4, AKR1C2, OCIAD1, SLC25A51, CCT5, SHKBP1, MLST8, NOLC1, UCHL3, PSMA3, STK39, NT5E, GMDS, IQCF1, CCDC68, SLFN12L, INTS8, METTL15, NRM, ZNF526, PKN1, PSAP, CRTC1, CPEB2, F12, PITRM1, PTRH2, FXYD4, AHCYL1, GM2A, LRRC72, SNURF, EXOSC6, MR1, SMC5, DOCK11, MON2, RBM12B, TMT1A, COLEC12, COPS5, BUB3, ZNF404, PSTPIP2, BPIFA3, EML1, ATP6V1C1, ZNF311, ARHGEF3, USP28, MPC2, ZSCAN31, FAM133A, CTPS1, PPARG, CCDC97, DNAJA2, CRABP2, ASIC3, FPGT, UACA, PIK3AP1, ANXA6, XRCC4, NAGPA, TRIM69, SLFNL1, CPEB1, CPED1, ODF2, SLC71A1, ERVFRD-1, GZF1, GALNT9, SUN3, NMI, SLC46A3, MIA, UBE2V1, DNASE1L1, AKNA, PCDHB5, OR8D4, ZNF441, SPMAP2, HAS3, CARHSP1, RAB2B, RFFL, AQP4, ING2, ENGASE, ACP3, SPATA3, KLC2, NMU, PGAP3, SBDS, STEEP1, PUM2, KRABD4, HADH, ANAPC7, WDR27, ACLY, PSAPL1, AADAT, PTN, IL2RB, NSD1, STARD7, CARF, PDCD2L, KLHL24, PHEX, UTP20, DOCK4, RRP8, HEATR1, P4HA1, TCF7L1, RAD51C, CCDC121, HRH2, MTF1, PTEN, TOMM7, FAM91A1, METRNL, COPS9, ZC3HC1, VPS53, GUCY1A1, MYO1G, KIF5C, C1QL2, PLAUR, PRR14L, MAGEA4, LRP8, DGKZ, C14orf39, C4orf51, GALC, PTCD1, CAPN1, PLA2G4C, IMPDH1, MEGF10, SLC4A8, CLPSL2, SF3B5, TRAM1, TPD52L3, MVB12A, NT5DC1, CAMP, CSRP2, ANXA11, PYHIN1, IGFBPL1, TUBA3C, S100A9, COQ10B, TMEM45A, ABCG1, CCDC7, CDKN3, ANKHD1, BAAT, TSLP, PLAC8, LTB, SEMA3C, ZFYVE1, RAD18, HNRNPF, SLITRK4, FAM169A, COL20A1, DRC4, TRIM4, MCM10, ADD2, FAM186A, RPS19, SLC6A20, BFSP1, CWH43, CUZD1, GLT8D2, TIMM44, CNBD2, RNF4, PTER, CCL22, GAGE12H, SUGP2, ADAM30, CRYBA4, PPT1, C1orf87, ENTREP3, CBLB, CD3D, PAPOLB, GTF2IRD2, SMTN, SLC7A6, UQCC6, RIT1, EIF4EBP3, SMUG1, PLEKHG6, SPG11, CEP192, TAS2R43, SPATS1, PAQR5, STOML2, CPOX, LPCAT1, FANCM, DCAF8, UBE2E1, MAGEB3, NDUFB9, STIM1, PRSS22, FAP, ZSWIM2, AKAP10, ZP2, GNRH2, IL16, MTHFD1L, WDR59, L1CAM, VCF2, LYZL1, HMGB2, CCDC136, PQBP1, PRTN3, ZNF701, ESYT2, ESPNL, TFAP2A, BTBD7, DCAF12L1, CDH5, SPOP, IRS1, ZNF630, PARD6B, MAGEB2, DHX32, MOB3A, AIFM3, RAD51B, CMTM7, ADPRM, PIK3CG, EBI3, ZMIZ1, CCDC57, EXOSC1, ABCA7, CCDC106, KIF26B, PTGES2, LCMT2, FEM1B, GAGE12F, COMMD4, MDC1, MAFF, KIF19, ODR4, PF4V1, PCDH20, HTRA1, ILK, MAP7, USO1, MAP3K11, TCF3, RBP3, CAPN2, CANX, TKTL2, CHIT1, OTOR, HHAT, REDIC1, IL15, LYPD5, SLC25A18, LHFPL4, RSPH10B2, OR2T11, ALG9, RPL34, MORN2, TMEM213, PKP2, PRXL2B, ZNF561, RUSC1, FOLH1, NEDD1, RSPH10B, PCDHGB2, LYPD1, ADAMTS13, SPHKAP, SQSTM1, HERPUD1, ZNF334, MVK, PARVB, CCNY, SRRT, PLCZ1, RC3H2, JAGN1, CIROZ, KANK1, SLC66A2, DOC2A, SLC29A2, ZWINT, DHCR24, PLRG1, IMPG2, NLRP10, UGP2, SYNPR, CNGA1, HRH1, CA13, SEC23IP, CCR8, TPM1, VAMP1, PANX1, CPA3, IFNGR1, GRK4, LRRC20, SRGAP1, USP33, MTA1, ZNF30, TMEM91, MAT2A, MRAP, SLC10A3, SPATA6L, TAMM41, CCDC9B, CSH2, ENOX1, ARHGEF6, MTX3, CDHR2, CDC42BPG, KIAA0930, TCF7L2, AASDHPPT, PDZD11, B3GNT9, JMJD8, FOXRED2, XRCC1, SLC16A3, ACP7, COQ9, RNPS1, PPIH, GAS7, ALDH4A1, DEFA6, SHROOM3, GOLPH3, MINPP1, TCEANC, TAAR6, HPCAL1, TECRL, OR10A6, PLXND1, DTNBP1, CRYM, PCM1, TMEM231, SLC16A5, KLK14, DAPK2, ZNF248, GPD1, GOLT1B, ARPP19, IGSF1, BCL2L13, C19orf25, FBXL5, CROCC, ARHGEF28, COL9A2, SLC34A1, ANG, ANXA3, C19orf53, RBBP5, SLC22A3, GABRE, SSTR3, CCIN, ARG2, RGR, C1D, CAND2, PLEKHM3, CAPN13, ZFAND2B, UBQLN2, NXT2, ITM2C, C1QBP, CEP63, DCAF8L1, CA6, PLD3, OR10X1, ZPR1, BDNF, NBPF6, RAB27A, SPINK9, CNPPD1, DAAM2, ACBD5, SRSF5, TPD52L1, ESRP2, ATG16L1, RAB17, CD59, MGLL, FAM174A, BST2, SLFN12, PTPRN, THAP4, C12orf76, COL15A1, B4GALT3, TSPAN3, ALOX12B, TDRD6, HEXB, NLRC5, NAPEPLD

Column: aging-10-101413-s003.xlsx-Mammals_positive_corr-geneidnameonly
Caption: with a different number of species, assessed for significance adjusted to give a q-value (**Table S3**)
Genes (977): C15orf61, NAA25, GSTM2, EXTL3, SEC23A, AKT2, GPD1, HRH2, DPP7, MAGEB2, HIGD1B, DLAT, CRABP2, LRP8, METTL15, ODR4, MVB12A, RNPS1, RPS19, SERPINB8, PHC3, TRIM69, CNPPD1, PDCD2L, IL16, EPHA4, LAPTM4A, ZNF696, RNF185, ADORA2A, MTA1, RPL32, L1CAM, MPND, ZNF750, LCMT2, H4C12, ANKHD1, ELP4, EPN3, SLC45A2, ABCA7, SEMA3C, GPR176, CAPN1, ITLN1, ZNF526, PTEN, ANAPC1, NAB2, PAPOLB, SSPN, PCDHB8, PLXND1, NEDD1, TCF4, SEC23IP, PTN, MOB3A, NT5E, LTBR, RAB2B, FAM186A, CACNA1C, NBPF8, MON2, DNAJA1, SPA17, ACBD5, CD302, ASCC1, TPD52L1, DHTKD1, AMY2A, CCDC88A, DAAM2, FNDC11, GNE, CRYM, DTNBP1, CSGALNACT1, PAGE4, CHGB, TMTC4, P2RY11, ADGRF5, LRRC72, SLC10A3, SLC25A51, TTC9C, SLC25A30, PLSCR1, TNFAIP2, GABBR1, UACA, ASIC3, NLN, SARM1, ZNF843, GZF1, TCF12, ZNF354B, XXYLT1, WDR13, RPL34, ZNF550, HSP90AB1, ALDH1A2, MAGEB3, NLRP4, SMUG1, GP1BA, ADGRG6, MFN1, CDK18, PARP9, ANXA6, CCL14, CCDC7, TMCC3, HAS3, SPMAP2, MRPL2, XRRA1, NLRP5, MORN2, FAM177A1, ENTREP3, NOLC1, LYZL1, SMIM20, SLC30A7, CPT1C, ABCF1, P2RY6, PSAP, TPM1, SAA2, GTF2H4, ALOX12B, NMU, FBXL5, SERGEF, PLAUR, TEX101, FAM151A, SLC22A3, ZNF705A, EPB41L1, LHFPL4, NIPSNAP3B, RTCA, PSAPL1, RFFL, ADI1, MAFF, SHPK, TXNDC2, EXOSC1, FLT1, SLC19A1, SLC39A2, ISG20L2, SLC16A5, PTGES2, PTER, AQP3, TIMM44, AKAP10, PKLR, UBQLN2, COQ10B, SPATS1, B4GALT4, ZIC4, COQ3, UBE2V1, WHRN, RAD51C, UCHL3, GPRC5B, SARDH, RPS13, PRXL2B, RTP3, ATP1A4, AKT1S1, ESRP2, INTU, M6PR, USP28, SLITRK4, DONSON, STRA6, USP33, TKTL2, ATP6V1G1, OR2T11, MIA, HEXB, KRT26, GAGE12F, ZPBP, P4HA2, CD3D, BDNF, FLNC, KCNAB1, ONECUT2, RAVER2, NDUFA9, DTX3L, TUBA3C, ADCY7, SPACA1, NUMBL, VPS9D1, F11, GSTM5, HOOK1, LBX2, TIAM1, GRK4, DHFR, MPEG1, ATOSA, GUCY1A1, POGLUT2, PARVB, DHX32, EHD1, TAF6L, PLEC, ALK, GOLPH3, OR10A6, ZNF334, TMEM213, CLPSL2, PREB, CRTC1, F12, BCL2L13, GNAI1, PHC2, COQ9, AP3S1, KCNJ12, CCDC57, CEP63, MINPP1, KLHL28, SLC7A6, HRH1, CMTM7, LRRC20, CDH5, BCCIP, KIF19, NSD2, SLC6A20, METRNL, ARG2, ORC3, RNF4, TXNDC11, TNFRSF10B, CD274, PCDH20, WDR86, SQSTM1, ANPEP, KRT19, ARHGEF28, LPCAT1, SPHKAP, CSRNP2, ODF2, PRTN3, BMERB1, ZSWIM2, CCR8, LYPD5, C14orf39, KDM2A, PTTG1, ANXA3, TRIM17, TBC1D3F, CTPS1, OCIAD1, CAPN13, UQCC6, SCN4A, PSTPIP2, ECHDC1, GAGE12H, ERCC6L2, USP32, PUM2, TCF7L2, TFPT, ATG16L1, TMEM68, SLFN12, RILPL2, TMT1A, ZBTB26, CD80, CCNY, SRSF5, BMF, RAPGEF3, TNNI2, SMTN, CDC37L1, ENGASE, GNG13, SUN3, CCL3L3, NADK, ITM2C, TAAR6, ZNF638, SNX19, PLD3, CABCOCO1, ABLIM1, SACK1B, IFNGR1, SRGAP1, DCAF8, ZPR1, TOMM7, HEATR1, APOLD1, SMC5, RSPH10B2, TFAP2A, MGLL, ALG9, ZNF304, AKNA, ZNF441, CDKN3, B4GALT3, KIF5C, PDLIM2, OR10X1, PIGL, ARPP19, CPEB1, ZNF155, MAP3K11, PLA2G4C, TMEM91, MRPL28, COPS8, CREM, CPOX, HNRNPU, ACVR1, SZRD1, FEM1B, SLC46A3, CCDC136, EXPH5, DNAJC10, RIT1, ARHGEF16, ZNF30, CCDC97, TDRD6, RNASEH1, JMJD8, TRPM3, EXOC1, SUGP2, ASB18, DCAF8L1, MRPL9, ZNF311, GIGYF1, H2AJ, SSTR3, ARHGEF6, PARP15, IKBKG, RRP8, AADAT, DDB1, GLT8D2, ADD2, MTHFD1L, FAM174A, SLC34A1, IRAK3, RGS2, ZNF404, SHF, TMEM45A, LAMB3, CCL22, ZWINT, CUZD1, RAD51B, GSKIP, RSPH10B, UGP2, CCDC121, DDR1, LPAR6, EXOSC6, MICAL2, PSMA3, SLC25A25, STIM1, LTB, PYROXD2, DNAJA2, ZNF43, TAS2R43, PAQR5, ADAMTS13, KIAA0930, CNTNAP3B, C4orf51, ZNF331, USO1, CROCC, RC3H2, SPACA3, CAST, CRYBA4, ACLY, GJA5, RAB17, MAT2A, ILK, PLD1, MAP4, PCNX1, CDC42BPG, ARRDC5, ALDH4A1, LARGE1, GAS7, NAGPA, CRADD, BCHE, ABCG1, SLC46A2, GALC, M1AP, RFXANK, IGSF6, FBP2, SLC4A8, C1orf141, WDR27, ERVFRD-1, ETV1, UCHL5, MZT2B, SPATA6L, SH2D2A, PEX11A, TCF3, ZSCAN31, PRR14L, WDR59, PCLAF, UBAP2, PARD6B, PLEKHG6, XRCC4, CEP19, CA13, ACTBL2, CD59, MYO1C, CCDC68, TP53I3, VAMP1, MPP7, ADRA1D, CCIN, FAM169A, OTOR, MYO1G, FABP1, CBLB, CACNA1F, ACP3, PROS1, LRRK1, IDH1, AHCYL1, MVK, GPC4, CHIT1, MLH3, PLEKHM3, SPART, COL15A1, SPATA3, GTF2IRD2B, CD82, KLC2, CCL1, GMDS, DNAJA3, AMOT, ATP6V1C1, ELAC2, PQBP1, WFIKKN1, BTBD7, CSRNP1, YARS2, CNBD2, FOLH1, FREY1, AFF4, THAP4, SIVA1, CAMK2N2, KPNA1, CCT5, PPT1, CLDN15, PRKAA1, SDC1, CHAT, CYSRT1, CPEB2, KRTAP17-1, DEPDC5, TSPAN4, EXOSC9, SLC71A1, CA6, UTP20, RAD51, CD276, G6PD, KLHL24, ZNF433, RFC4, NUSAP1, ZC3HC1, MTX3, KLHL27, NACA, FXYD4, RECQL5, SYNPO2, SLC66A2, ALDH8A1, ADPRM, DZIP3, SLC13A2, LETMD1, DYNLT4, PITRM1, EML1, LZTS2, GCLC, ZFAND2B, PLAC8, PYHIN1, WNT5B, P4HTM, KIF26B, VOPP1, PCDHB5, TOP1MT, HMGB2, FSHB, CPA3, TRIM45, NT5DC1, ANAPC7, SPATA22, SNURF, CCDC106, C3orf80, HERPUD1, TRIM4, BCL9, TBX19, AIPL1, ADAM30, KLK14, IPO8, SYNPR, FXYD5, MS4A2, MRPS18C, SNX11, C1QBP, CAMP, BLTP1, TUBGCP5, CWH43, GTF2A1L, SNAPC2, ZP2, SYNE1, ZNF684, DAPK2, NEK4, PIK3AP1, SERPINH1, COL20A1, SNX10, CAMK2G, CHRDL1, MAGEA4, ADH1C, ZDHHC7, FAM193A, BZW1, SPATA21, BRF1, SPATA31G1, BTNL8, MMP25, CIROZ, PAN2, TMEM231, CLEC4C, H3C11, RAB41, ATP2A1, GALNT9, TPD52, PTGS1, FAM53B, XRCC1, BBX, NDUFB9, FANCL, BFSP1, USP8, LYRM2, CUEDC1, RBBP5, PUS1, ZEB2, MEGF10, TMEM129, RAD17, KANK1, NSD1, TTC16, TSLIG3B, PGAP3, MPC2, CANX, SBDS, KIF1A, FSCN1, TCEANC, EIF4EBP3, ZBTB17, AP3S2, GABRE, PTCD1, BANP, IMPG2, H4C16, RAD54L2, TRIM23, TEKT3, SHROOM3, JAGN1, AQP4, HDAC2, PCDHGB2, COPS9, COL9A2, OGDH, DDX5, PPIH, OR8D4, SLC25A41, RPH3AL, GNRH2, ZNF112, MEIS1, MTA3, PTRH2, POGK, SPINK9, EFTUD2, ACP7, RPL24, TCF7L1, ELAVL4, MAP7, CNGA1, RPAP2, ZIC5, FBXO32, FOXRED2, NFX1, COMMD4, ATAD3B, MDC1, PPARG, HTRA1, NMT1, NLRP10, PCBP2, SIAE, CC2D2A, RBAK, IMPDH1, FAM76B, UBE2E1, BBS7, C19orf25, ABCG4, ATP2B3, PPP2R5A, SLFN12L, IL2RB, STARD6, TECRL, EBI3, SLC16A3, TMEM234, KDM4C, C1orf87, PCM1, ALKBH6, DDAH2, SLC35G2, ITPA, CXCR6, DDX1, PCNX3, REV1, C19orf53, NXT2, ZNF701, PRRG1, EPM2A, ASB17, CAVIN3, GJD3, ING2, MTF1, CFC1B, DNASE1L1, TMSB15A, S100A9, PAPOLA, LILRB5, TMEM167A, SERPIND1, CSRP2, KPRP, C1D, SLC29A2, IGFBPL1, ZNF260, GEN1, PANX1, FAM133A, FPGT, DSTN, TFPI, ZBTB16, SPG11, CDC20, TAMM41, SNF8, CLASP1, SLC47A2, PKP2, NAPEPLD, UCP3, IL15, CYRIB, FBXO3, ZNF460, NRM, BTBD10, MCUR1, STEEP1, AASDHPPT, HSDL2, KCNE4, WDR35, GLDN, PF4V1, MRPS33, HNRNPF, TAS2R9, STAT4, SFRP1, FAP, CEP192, HPCAL1, TRAM1, KIR2DL4, ZNF630, ESPNL, PRSS22, DFFA, RBM12B, UBXN10, NBPF6, DOC2A, PKN1, TMEM160, PNPLA8, MELK, PRPF31, ST3GAL4, VCF2, BICDL1, SDCBP2, ABR, DEFA6, CENPA, SRRT, MR1, CHADL, LAMC3, CDHR2, ZNF678, PEX12, DYNC2LI1, POMC, CARF, STK39, PIK3CG, ZIC3, RABGAP1, CAND2, SLC67A1, CR2, FAM91A1, AIFM3, COL23A1, MIGA1, NBPF4, ERCC2, CCNB1, SULT1C4, MRAP, NLRC5, DDX60L, GTF3C6, FANCM, RAB27A, CCDC9B, TSSK1B, ABTB1, IBTK, UPF3A, INTS8, CTBP2, BST2, KCTD16, SCIN, CAPN2, ZMIZ1, COLEC12, ENOX1, B3GNT9, ACAT1, C1QL2, TMEM202, TSPAN3, SP100, DRC4, PRICKLE1, STARD7, RANBP6, ZNF576, PLRG1, RGR, ZNF248, PTPRN, TMED4, GTPBP4, PDE8A, SERPINB9, ANG, SYF2, PLCZ1, RPS26, LYPD1, RNF133, IGSF1, PHEX, METTL22, RNLS, FXYD6, KANK2, HHAT, MMRN2, HAUS6, NSFL1C, RSAD2, MAPK4, MINDY1, WDR93, RAF1, FOXC1, LGALS7, IGFL2, COPS5, MLST8, CDHR1, DCAF12L1, CLCF1, TREML1, PCF11, NFS1, BAAT, P4HA1, SHLD3, PTK7, IRS1, STOML2, AKR1C2, RUSC1, KRABD4, DPP6, PHETA1, BPIFA3, SLC22A31, ITGB7, TPD52L3, SHKBP1, ZNF839, AJUBA, ESYT2, RPS12, ZSCAN10, CDKN2B, NTHL1, SPOP, CARHSP1, TDRD9, TREML2, ALG6, SLFNL1, ZNF766, TBCK, CAMTA1, DGKZ, MCM10, MECOM, NMI, GTF2F1, RORA, N4BP2L2, HSD17B12, GTF2IRD2, AMBP, ANK2, GM2A, DENND1C, ACAD9, ZCCHC3, CCNL1, ZFYVE1, LLPH, ZNF583, SLC25A18, ANXA11
